Paper: PMC12267981
Gene lists read by software from the paper's tables and supplementary files (Rummagene). Names were converted to human gene symbols, whatever the organism studied; row order is not kept.

Column: txaf078.nxml-Table_3-Gene
Genes (15): ACLY, CAT, CYP11A1, FSHR, FST, GPX1, HIF1A, HSD17B7, IGF1, LHCGR, ME1, RUNX1, SCD, SOD1, STAR

Column: txaf078_suppl_supplementary_tables_s1-s7.xlsx-Sup_Table_4-Supplementary_Table_3_Primers_used_for_the_qPCR_studies
Genes (15): ACLY, B2M, CAT, CYP11A1, FSHR, FST, GPX1, HIF1A, HSD17B7, LHCGR, ME1, PPIA, SCD, SOD1, STAR
